Source: Rummagene, which extracts columns of genes from supplementary tables. Genes are given as human symbols even where the study used another organism, and not in the table's order.

Genes (5): CTLA4 ERBB2 TLR3 TNFRSF18 TNFRSF9
Column: itt-4-091.nxml--Target
Caption: needed to validate these therapies. The results of ongoing clinical trials are eagerly awaited (**Table 3**)  A list of therapeutic reagents mentioned in the article in clinical trialsCD20HER2TLR3CD137KIRCTLA4GITR

Paper: PMC4918249
